Paper: PMC11987809
Source: Rummagene, which extracts columns of genes from supplementary tables. Genes are given as human symbols even where the study used another organism, and not in the table's order.

Column: animals-15-01001.nxml-Table_1-Gene
Genes (18): APOA1 APOA4 APOB APOC3 AQP10 AQP3 ARG1 ASS1 CXCL2 ISG15 KCNJ13 MX1 OASL RPL19 S100A2 SLC9A2 SLC9A3 TRPV6
